Paper: PMC13645586
Gene lists read by software from the paper's tables and supplementary files (Rummagene). Names were converted to human gene symbols, whatever the organism studied; row order is not kept.

Column: Table1.docx-2-Gene
Genes (7): ATM ATR CDKN2A CREBBP RET SETD2 TP53

Column: Table1.docx-5-Gene
Genes (13): APC ASXL1 BRCA2 CDKN2A DOT1L KIT LTK NKX2-1 NOTCH2 PARP1 PTCH1 RNF43 TP53
